Paper: PMC12781079
Gene lists read by software from the paper's tables and supplementary files (Rummagene). Names were converted to human gene symbols, whatever the organism studied; row order is not kept.

Column: ijbsv22p0802s1.pdf-2-Gene_Name
Genes (37): IFIT3, AHSG, AGR2, PDIA4, RPL12, EEF1G, RPL3, RPSA, PGAM1, APEX1, BUB3, ANXA6, ALDOA, IGHMBP2, HSP90B1, ABCF1, RCC1, HLA-B, SQOR, HMGB3, MAGT1, RPLP0, DDX3X, XRCC5, MAP4, IFIT1, HNRNPA3, EEF1D, ZC3HAV1, RPL13, FERMT3, STT3A, EIF2A, ILF3, HNRNPAB, YWHAZ, ME2

Column: ijbsv22p0802s1.pdf-3-GTPBP4
Genes (42): FARSB, H2AZ1, STAU1, SSBP1, RPS10, SLC16A3, HSPB1, PRSS3, CCT4, G3BP1, VIM, SEC61A1, KRT14, RTRAF, RPL14, PC, VARS1, DDOST, ANP32A, H1-10, ZNF598, DDX41, HELZ2, HRNR, RPL10A, KPNB1, ALB, HSP90AA1, LGALS1, SLC25A6, CDC5L, MIF, VCP, FSCN1, SRPRB, MARS1, KRT2, HMGB2, TRMT1L, BLVRB, WARS1, HNRNPA0

Column: ijbsv22p0802s1.pdf-4-RPL6
Genes (42): CS, AIFM1, RAB8A, ARF4, DLST, ARPC4, LBR, RPL35A, PSMB6, SRRM1, RPL8, GPNMB, NSUN2, S100A8, KRT19, LCP1, SHMT2, CAPRIN1, H3-7, MAGEA8, G3BP2, LSM4, HAT1, CEP170, CMAS, RPS8, RPL35, RPS13, GPI, RPS20, HSPA6, UCHL1, TMEM33, TBL2, SRSF7, HERC5, PHGDH, GLO1, MT-CO2, KRT10, HNRNPR, KARS1

Column: ijbsv22p0802s1.pdf-5-RPS24
Genes (42): KRT1, SLAIN2, DRG1, POR, RPL4, MTDH, AIMP1, LRRC59, H1-5, RPL23, ANP32B, PPP1CA, PHB2, PLCG1, RPN2, TCP1, RPS18, MNDA, PLEC, SLC35E1, CYFIP2, B2M, DARS2, LARS1, SRP9, VDAC2, MX2, KRT6A, RPS6, PRDX6, CES1, TMED10, TUFM, ARHGEF2, SERBP1, GLUD1, KPRP, SERPINB2, SPATS2L, P4HB, RPS27A, SCAMP3

Column: ijbsv22p0802s1.pdf-6-MDH2
Genes (42): PRPF19, SERPINC1, TKT, KRT85, CFL1, HNRNPUL1, SLC25A5, LRPAP1, HSD17B4, RPS11, CCT8, VDAC1, DSG1, ARPC5, SERPINA1, UPF1, LRPPRC, HSPA8, CIRBP, HSP90AB1, IFIT2, HSPE1, CAPG, PCBP2, PGK1, QARS1, ASPH, RPL19, ZC3H15, PRRC2C, RPL13A, HNRNPH1, RPL31, GSN, MSN, FLG2, NACA, CLIC1, RBMXL3, SEC22B, RPS27, A2M

Column: ijbsv22p0802s1.pdf-7-ACACA
Genes (42): SETSIP, SUB1, PHB1, HNRNPA2B1, ILF2, COL1A1, GAPDH, HSPA5, SSRP1, YWHAG, DDX1, MCUB, FUS, LDHB, MCCC2, GFPT2, RPS7, PCBP1, SYNCRIP, GLG1, PDS5B, RPL38, LMNA, DAD1, HADHA, KRT84, SRSF8, ACTB, YBX1, RPS3, HNRNPU, RPS23, CCDC124, ANXA2, EIF2S3, RPL11, EIF5B, CKAP5, IGF2BP3, JUP, EEF1A1, KHSRP

Column: ijbsv22p0802s1.pdf-8-ECH1
Genes (41): RPL7A, EPRS1, PURB, RPL17, SF1, PPIA, SNRPB, FAU, HNRNPL, NARS1, SRP14, MAPRE1, RPN1, ATP5F1A, SFPQ, CANX, MOGS, RPL30, RCC2, EEF1B2, KHDRBS1, EIF2S1, DDX17, PFN1, ACADVL, RPL27, H4C16, RARS1, HNRNPK, BCAP31, RPL22, AIMP2, PDIA3, CAP1, ATP5F1B, CACYBP, TRMT6, SRSF6, LYZ, XRCC6, ACAT1

Column: ijbsv22p0802s1.pdf-9-HTT
Genes (42): MCCC1, MYH9, PLSCR1, RPS26, PTBP1, EEF2, HNRNPD, RPS14, PTDSS1, RPS2, ATXN2L, CD44, RPS4X, LYAR, ERO1A, RBM39, RPL26, HMGB1, CALM1, ACTA2, HARS1, LDHA, CCT6A, MBNL1, RPL24, MYL6, NUCLEOLIN, ACTN4, TPI1, RPS25, TF, CCT2, S100A6, H1-2, RPS3A, HSD17B10, EIF3B, RRBP1, PA2G4, HSPA1A, U2AF2, ALYREF

Column: ijbsv22p0802s1.pdf-10-H2BC26
Genes (42): ADAR, GOT2, HSPA9, TMPO, DCD, IARS1, PDIA6, RPL7, RPL15, ANPEP, FAM120A, HNRNPDL, TXN, TREX1, PGAM5, ISG15, RPS9, RPS12, TUBA1B, ACTR3, PPIB, APOA1, BLM, PRDX1, COPB2, PRKDC, EIF4A2, SRSF3, HADHB, DHX15, PABPN1, DARS1, HNRNPM, DDX5, HSPD1, NPM1, ENO1, CLTC, SRSF1, RPL23A, ANXA1, NAMPT

Column: ijbsv22p0802s1.pdf-11-RPL36A
Genes (41): RACK1, RPS17, DEFA1B, NONO, ACO2, TRMT61A, FABP5, DDX39B, CCT5, RAN, KRT9, APOH, EIF2AK2, RPS15A, RPL10, FMR1, TECR, PKM, H2AC17, KRT8, SRPK1, OAS3, SUPT16H, RTN4, RBBP4, PTMA, CPLANE1, OSTC, ANXA5, KRT16, EFHD2, PABPC1, DHX9, PGD, TUBB, MAP1S, NME2, CCT3, SSB, SND1, EIF2S2

Column: ijbsv22p0802s1.pdf-12-YWHAQ
Genes (29): CYCS, ELAVL1, CAT, SEC11A, EIF4H, DNAJB1, OSBPL8, KRT5, CALR, CENPF, DSC1, TOP1, ATP5ME, CTSD, KTN1, TRIM25, LONP1, IFI16, RPS16, RPL27A, FBL, IMMT, IQGAP1, TSLIG3A, PARK7, TNIK, ARPC2, HNRNPA1, CKAP4

Column: ijbsv22p0802s1.pdf-13-Gene_Name
Genes (37): KRT14, COL3A1, ALB, HSP90AA1, CHI3L1, DDX3X, KRT19, LCP1, YWHAZ, VIM, HYOU1, TUFM, ANXA6, RPS20, KRT2, EWSR1, RPS8, RPLP0, RPL3, ERP29, ERLIN1, TMSB4X, ALDOC, TRIM56, HSP90B1, TGM3, VCP, SIX5, RAB1A, RPL13, RPL12, AP5Z1, ALDOA, CCAR2, HRNR, EEF1G, LGALS1

Column: ijbsv22p0802s1.pdf-14-MCM3
Genes (42): ACTB, RPS18, PRDX6, EEF1A1, EZR, SETSIP, SEC22B, HSPE1, CCT8, RPS3, RPL19, MYL12B, RPS11, H1-5, RPL18, TKT, HBZ, P4HB, CFL1, FOXP1, RPS24, CAPG, HADHA, HSPA8, RPSA2, MSN, RAB7A, RPS6, GRN, KRT10, RPS27A, PABPC4, CLIC1, H2BC1, KRT6B, KRT1, SLK, MDH2, HNRNPU, SUB1, TRIM28, HSP90AB1

Column: ijbsv22p0802s1.pdf-15-LMNA
Genes (42): RPL32, RPS4X, WDR11, ECH1, EEF2, PDIA3, COL1A1, HNRNPA2B1, TPI1, CALM1, RPL11, RPL5, PPIA, RAC2, ACTA2, H3C1, GAPDH, ITGB2, GTF2I, ATP5F1B, PFN1, HNRNPD, NUCLEOLIN, HNRNPK, RPS5, CAP1, H2AX, ERLIN2, SFPQ, HSPA5, TMSB10, RPS25, TRIP11, H1-4, MYH9, RPL26, SLC25A31, MYL6, H4C1, ATP5F1A, RPS3A, HLA-A

Column: ijbsv22p0802s1.pdf-16-TUBA1B
Genes (42): RPS16, VASP, RACK1, TUBB, TOPAZ1, CLTC, PSMB8, TUBB4B, FOXQ1, PDIA6, HSPA9, IMPDH2, SH3BGRL3, HSPD1, GDI2, ARPC1B, NPM1, KRT8, MYO1D, PKM, TAPBP, H2AC11, RPL23A, KRT9, GSTP1, FCGR1A, MDH1, RAN, SERPINH1, ACTR3, PPIB, PTMA, HNRNPM, CA2, S100A11, CORO1A, PPT1, EDRF1, CAPZA1, ENO1, FH, HLA-C
